Paper: PMC12011031
Source: Rummagene, which extracts columns of genes from supplementary tables. Genes are given as human symbols even where the study used another organism, and not in the table's order.

Column: jir-18-5189.nxml-Table_2-Gene
Genes (42): C3 PPT1 HEXB NCSTN APMAP TPP1 ADAM10 ITGA6 CP CTSL LAMC1 HSP90B1 FKBP9 ITGA3 ASAH1 ITGA1 MUC2 SSR2 FGG RNASE2 JCHAIN HYOU1 LUM SERPINA1 CLCA1 STT3A HP GAA CTSA LGALS3BP CTSC SIAE CEACAM1 FGB STT3B GUSB FCGBP ST14 ACP2 TF DCN HPX
